Paper: PMC9921971
Source: Rummagene, which extracts columns of genes from supplementary tables. Genes are given as human symbols even where the study used another organism, and not in the table's order.

Column: peerj-11-14861-s001.xlsx-MP-CT-No
Caption: Raw data measurement of gastropod from the U-Taphao, Thailand  Click here for additional data file
Genes (20): PLAC1, FMR1NB, PAGE5, CRISP2, SLCO6A1, PASD1, TULP2, LDHC, NXF2, TPTE, CCDC110, CTCFL, ACTL8, LUZP4, SYCP1, COX6B2, CABYR, PBK, DDX43, IGF2BP3
